Source: Rummagene, which extracts columns of genes from supplementary tables. Genes are given as human symbols even where the study used another organism, and not in the table's order.

Genes (35): ANAPC13, ANAPC5, ANAPC7, BIRC2, BIRC3, BIRC6, BRCA1, CDC23, CDC27, CUL2, CUL4B, CUL5, HERC1, HERC3, ITCH, MDM2, MID1, PIAS1, PIAS2, PIAS3, RCHY1, SKP1, TRIM37, TRIP12, UBA1, UBA3, UBA6, UBE2D3, UBE2O, UBE2W, UBE3A, UBE4A, UBR5, WWP1, XIAP
Column: pone.0156124.s001.xls-Supplementary_Table_S1-Gene
Caption: the UMPP showing significantly different expression patterns between the 11 PFs and 7 SFs (**S1 Table**)  The expression of 51 exons in 18 samples ofPFs and SFs.(XLS)  Click here for additional data file

Paper: PMC5047472
